Paper: PMC10957912
Gene lists read by software from the paper's tables and supplementary files (Rummagene). Names were converted to human gene symbols, whatever the organism studied; row order is not kept.

Column: 41598_2024_57440_MOESM1_ESM.xlsx-Sheet1-Unnamed_3
Genes (35): RUBCN, HYAL1, GALNT2, LIMK1, SBNO2, CCDC88B, S100P, ITGA4, TRIM22, MST1R, SGMS1, RNF166, FAM167A, DUSP10, ZC3H12A, PEA15, PFKFB3, HIF1A, CIT, HIVEP2, ISG20, STAT3, ZNF626, DENND2D, PARP9, ANXA11, PLA2G2D, PPP1R18, TNFRSF10C, TG, IL1B, PSMB8, DMBT1, CD80, ADAM8
